Gene lists read by software from the paper's tables and supplementary files (Rummagene). Names were converted to human gene symbols, whatever the organism studied; row order is not kept.

Genes (1403): OLFML2B, CCDC167, HTRA1, TSPAN11, SPECC1, STARD5, PACC1, SMAD1, PGF, PHYHIP, RAMP1, MROH6, ITGA7, CCNA1, PLPP1, TMEM121, DAB2, ZNF587, SCG2, OLFML2A, PCLAF, KRT5, PDLIM4, SCARA5, C1S, VEGFD, PNOC, SEC14L2, A1BG, PODN, PLEK2, SPOCD1, SPRY1, ASPHD2, SLC16A14, SMTNL2, PMFBP1, ZFP64, SAC3D1, YIPF1, OIP5, CPXM2, FBXO16, AMPD3, TCP11L1, PRSS2, CHRM3, GINS2, DTNA, CKMT1A, COL10A1, GPR161, EMILIN1, BMP8A, HTR2A, TTC9C, PLEKHS1, DDIT4L, ASIC1, NCKAP5, KRT6B, CLIC5, SH3RF3, USP35, PLTP, SPAG4, UGT2B17, PLEKHN1, TGFB3, CAV1, MTHFD1L, SUFU, NPM3, STEAP2, COL3A1, ERICH5, CLMB, FOLR2, SLC38A10, H4C6, FANCG, KCTD1, FOXM1, MMP3, CALHM2, ACTG2, CBR3, ZNF692, GJB2, SORD, BUB1B, SLC29A3, TMEM176B, USP18, SMOC2, GPX7, SLC2A9, PNMA5, FKBP7, HEPH, TUBB3, MAGED4B, DCLK1, PDIA4, CCNB2, NUDT10, XG, SOD3, NEK6, MCHR1, WIPI1, SNAP25, GOLM1, PHLDA3, DNM1, PRX, ELP3, DAO, CDK5, COMP, CYP3A7, HAGHL, RBM24, UBE2H, TMED3, H4C15, H4C12, LRRC4C, ACTBL2, CDC6, CCDC8, ICMT, SACK1B, SYNPO2, TNFRSF21, CDCA5, BEAN1, SLC38A7, SAPCD2, BTNL9, CSKMT, TESMIN, GPT2, ADORA1, DCPS, CDKN2A, THBS2, COX6B2, PRC1, ADRA2A, MPZL1, REXO2, HS3ST2, RRAGD, ADRB2, EPHA10, CDH22, TTC39C, VANGL1, ANXA13, ENTREP1, RHOD, WFDC2, AVEN, MESP1, GNPDA1, GID4, PRPH2, DLG5, PINLYP, SLC26A1, EIF4EBP1, A4GALT, ACTN1, CKAP5, CRACR2A, AKR1A1, MMP14, UQCC6, CREB3L2, CHEK2, RAB42, IGSF21, NECAB1, TTYH3, RPS6KA6, SPAG5, ASB13, AKR1C1, CDH23, UAP1L1, UBE2T, NALF2, CHST8, SSR3, NRXN2, COPS9, WNT5B, UBFD1, P3H2, TLN2, ADAM12, SRGAP3, MMP13, TRIM59, CLPB, CLIP3, GCNT3, STRA6, BICC1, SPATA18, H2AC14, CLCC1, IDH1, CIBAR2, BDNF, DIO2, GFER, SNX9, RHOXF1, HOXA9, BHLHE22, CCL13, PHF24, KCNS2, SLN, C6, KRT15, ATIC, FUT1, UHRF1, CXCL12, PROM1, CFAP95, NUDT5, SEPTIN8, SULF1, ARHGAP22, PNMA1, POLH, TICRR, LOXL3, PRADC1, LDB3, CEP43, AFAP1, IGFBP7, F2RL2, GXYLT2, TCTN3, CILP, CLMN, KNSTRN, TK2, ACAN, DYNLL1, C1QTNF3, CCNO, TSPAN13, GFPT1, RPRML, ZSCAN4, EIF5A2, DIRAS1, RPL39L, SLC1A4, CTHRC1, PCSK1, TK1, CRTAC1, DPEP1, SPC24, CCL21, MSI2, CA3, MACROH2A2, C12orf75, KIF26B, H4C11, KIF4A, GLYATL1, CEP250, COL24A1, SLC35B4, PIGT, HCAR1, H4C8, CCDC28B, GREM1, PPIB, KIAA0930, TCERG1L, FNDC1, PSCA, FGF13, NAT14, RAD52, SHOX2, RBBP5, SSC5D, CLEC11A, NMNAT1, ASPG, CCN4, SOHLH2, PSPH, FHL2, ENTPD7, TMEM117, ANKH, ACVR1, MXRA8, HDLBP, ADRB1, GLG1, FSTL1, TOP6BL, GSTA1, ZNF557, ASS1, KCNG3, ARHGAP1, APOD, IGF1, OGFOD1, PROC, TMED10, PLIN3, NLGN2, CISD2, SERINC2, GRAMD2B, FITM2, PRR7, SACK1F, ATP8B2, MYRF, SACK1A, SNUPN, FDXR, NPTX2, MMP1, SLC39A8, RTKN2, RUNX1, STYK1, MRPL38, PTGR1, GDF15, ZNF785, SLC46A1, CFHR3, CDCA7, FAM229B, DPYSL4, PRRX1, RRM2, SLC37A2, ZSCAN20, ADORA3, FAM20C, VTCN1, NEURL1B, WDR5B, ADAP2, SLC2A1, ENTREP3, SH3GL2, TIMP4, PLEKHA4, MIMS2, MED20, B3GNT9, PCSK5, CNTN6, HHLA2, SRD5A1, CYP19A1, POGLUT2, C14orf93, FABP3, KIF2C, S100A2, VWCE, ELN, PFKP, CENPW, CDC25C, GSR, SPOCK1, ASPNAT, CLEC4G, HEATR1, LAMA2, UBE2F, FBLN2, FBXO42, DZIP1L, DNAJC12, TSKU, SYT12, SLC9D1, CPT1C, GRIA1, CRABP2, NRP2, ZMAT3, FLNC, PCDH7, BCAT1, CACNA1G, MGME1, SLC27A2, GPM6A, COL22A1, METTL8, CCDC80, MLEC, NME2, NXF3, UQCC2, AKR7A2, QPCTL, MYO19, ENDOG, SGCG, LOXL1, COL11A1, C19orf25, PCBP3, ELAVL1, ACSM5, TP73, SPP1, CD163, SCARA3, SERPINB4, CEP55, COL1A2, CHRNB1, LHPP, COL6A1, AMPH, TYMS, TSPAN1, STAB1, SAA1, KCNG1, GPNMB, KIAA1755, MICALL2, KRT14, E2F2, MAD2L1, GALNT13, CKAP4, SLC16A7, TPX2, MOXD1, MRPS25, CD109, SERPINB5, DEPDC7, RGMA, OSR2, LGI2, TMEM107, STK32B, NDUFS5, INCENP, POC1A, DYM, CFB, BOC, ABCA7, HSPA4L, RASL11B, HHIP, PAPLN, LCN2, NCBP2, HES2, ZKSCAN7, EXO1, NAV1, PHPT1, SAA4, LAMP5, KCNE3, TUBB2B, HOXB2, RAB6B, HTRA3, QPCT, LONP2, TMEM176A, SMPX, TMEM177, PRUNE2, CEMIP, SNX12, RPLP0, TMEM86A, FANCI, PPIC, BPIFB1, KRT6C, BAX, DDB2, IGFBP5, GYG2, CCDC74B, TWIST1, CDK2AP1, PPID, CRLF1, THAP8, H4C9, COL7A1, IMPDH1, ASTN2, MAN1A2, KRT6A, ITGA11, PRSS23, SLC39A9, INF2, FBXO22, KRT17, PLCH2, TCTN1, SLC2A5, PARP1, HMBS, GMNN, NPL, HSD17B1, LRRK1, AP2B1, DIPK1A, RDH12, DES, CALU, MS4A4A, NUDT22, CD24, ITLN2, MAGED1, SAMD11, ATP12A, LDLRAD4, KIF7, EFNB3, SKA3, CD4, QTGAL, ATL3, PRELID3A, C5orf34, SYTL2, SLC1A3, CNN1, ISOC2, GDF11, CERS6, FAT2, TEDC2, MPC2, ADAM23, CTSK, ZCCHC24, CYP3A5, AZIN1, ENTREP2, MAP1B, NSG1, RACGAP1, SERPINE2, PLPP2, ECM1, NHS, ELMOD2, GRIN2C, PLA2G7, TEKT4, RAB3IL1, PDE4DIP, NFATC4, DERL3, EARS2, CRELD2, BACE2, FNDC3B, PCP4, RAD54B, KRT72, ERCC6L, HYLS1, FUT2, GAPDH, STK36, PROM2, CD180, PCSK1N, GSTA5, RAD51, C1orf122, TDP1, ANXA10, UCHL1, KLHL13, DOK5, CA4, PCOLCE, PGM2L1, SPRR1B, PLPP4, CGREF1, B4GALT4, HS6ST1, ATP2A2, TGFBI, LYPD1, KCNA2, MTTP, TRABD2B, SOWAHA, GLIS3, CDT1, SHMT2, CPNE5, SSR4, ALKAL1, LRRC17, MYO1E, DQX1, GLB1L, SERPINF1, CPXM1, TDO2, BLACAT1, ZNF70, MYL6B, RARRES1, C15orf62, NCAPH, TNFRSF11A, ZNF385D, TRIM29, ADAMTS16, CCDC136, CCDC40, EFCC1, PARS2, MLIP, CTSA, TMIGD3, ZNF740, OAF, C5orf58, GPR162, SLC22A16, CBX8, TTR, MYCBP, LBHD1, FGFBP2, LPCAT2, CLCA2, F2, BASP1, SMOC1, CRCT1, GSC, PTGFRN, GGTLC1, WNT5A, LRRC36, TOX3, APOE, ROR2, GLI1, CD38, DLC1, RHOV, SERBP1, ALDH18A1, TG, FMN2, CAPN11, HOMER3, OTX1, THBS4, LNX2, HGH1, NECTIN1, CMBL, TTF2, KCNN4, PAM, EIF4B, IP6K2, SAP30, CNIH3, MANF, C8B, ASPN, PODNL1, PLPP7, CDCP1, ABCB6, SESN3, MEX3A, KLHL6, NEK2, COL17A1, UGT1A6, TMEM79, FBN2, SRD5A3, TNFRSF19, APH1B, CNPY2, AUTS2, ODAD3, RCC1, TPM1, ASXL3, EFNA4, ZNF480, PIP, TXNL4A, LGALSL, CD248, ALDH3A1, FBLIM1, MEOX2, SERF2, PLA2G2A, FCGBP, NSF, S100P, PCDHB7, FMO1, CCNB1, GLMP, GASK1B, CHCHD10, PC, RCCD1, TROAP, DUSP10, APCDD1, POU2AF1, CKM, GTSE1, CAD, IER5L, SPDEF, TMEM167A, SAA2, SSBP4, DLGAP5, DAPK2, BHMT2, COL5A1, TAF6, SCLY, AK2, MGP, SPON1, SHISAL1, COCH, AGER, MAP7D2, LRRTM4, LARS1, SHISA4, MND1, TMEM132A, ACOT11, KRT13, LRFN3, MCM4, ABI2, AP2S1, RBM18, SLC4A11, ITPKA, ANO4, GAMT, ISCA2, XYLT2, KIF3C, MAP1A, ZNF436, NT5DC2, MRAS, GAREM2, ENOX2, RHBDL2, PRRT3, GLT8D2, IL13RA2, MYOF, CCDC170, AHDC1, IFT56, EDN1, SIGMAR1, MRPL52, PDZD11, CSTB, MMACHC, KLRG2, SRPX2, REEP2, CTSB, ESR2, C19orf44, SP1, MARK1, MUCL1, FKBP11, HMGA2, PDXP, CALML4, RNASE6, SPON2, LAMA1, EMP2, CRYBB1, TM4SF19, RNF175, CEP97, CHST15, ACTA2, RS1, C1R, C9orf40, CD70, NMUR1, SSUH2, TMEM229A, DPP6, P3H1, C2orf81, OLFM1, TOP2A, KNOP1, AKR1B10, PGPEP1, MYO1D, GALNT10, GRM8, ABCC3, SLFN13, BRD3OS, ALG3, TRIM6, SPOCK2, COL1A1, MRAP, ORC1, GBGT1, FIRRM, LRFN4, UBE2G1, CFH, RAB3C, GRIA3, SPRR1A, MFAP2, DNAJA4, BNC2, SRPRB, DNAJC22, P4HA3, COL15A1, SCG5, PLA2G1B, NTN1, TECPR2, C11orf24, P2RY6, FHOD3, JPH1, PNMA8A, PAQR4, GMPPA, FBN1, RAB26, KIF11, EVC2, COL6A3, CHRD, TSHZ2, BORCS8, MYOM3, CDKN2C, AMOTL1, NIT2, CDC25A, ISM1, SLC24A2, PYCR1, SLC5A6, IL10, NGFR, C7, USB1, TMEM59L, RFK, TMEM158, HTR3C, OGDHL, TENM4, YKT6, SH3PXD2A, POSTN, KLK13, TNN, COL5A2, RAB34, HS6ST2, AQP5, KDELR2, TBC1D16, DOLPP1, SDSL, RMI2, IRAG1, ZNF521, PAMR1, FLRT2, TMPRSS4, KDELR3, ETNK2, CXCL6, STMN3, DUSP23, RAD54L, ASPHD1, DGKA, TCF3, PRDX4, STEAP3, RNF112, ABCG4, SUPT7L, GPC1, TPM2, FBXO32, COL12A1, NICOL1, SLC52A1, TNNC1, GGT5, RECQL4, SFXN1, GSTA2, MYO7A, MEIS3, LMAN1, CHEK1, PHF21B, C1orf198, TNS4, PLB1, HSPB1, VSIG10L, FANCF, MRO, IL17RD, EMC9, SLC9B2, DZIP1, COL16A1, H2AC8, IMPDH2, TMEM88, SMO, COL14A1, MRPS16, HJURP, GART, IGDCC4, DTYMK, TSLIG2, ADAMTS14, FAM216A, MMP11, CTNND2, XPNPEP2, BMAL2, PLD1, LARS2, CPNE4, NUDT4, AGBL1, CD99, GLB1L3, HSD17B6, LEF1, CLIC6, CDC20, ITM2C, NNAT, CDYL2, CDCA8, SERPINB3, ANKRD34A, TMT1B, SLC16A10, MEX3B, PNMA3, WNT3A, LRRN1, CRACD, SNAPC2, IVL, LMBR1, TRIM2, B3GNT3, NOA1, GPR87, CCL7, S100A3, ASCC3, LMTK1, FAM43B, LYRM4, FCRL5, PLXNA4, TBX1, CENPM, SCARB2, PLK1, RPSA, NME1, TEP1, AK4, TINCR, TIMELESS, RAB13, PTGIS, TNC, SGPL1, C4BPB, TMSB15B, FZD7, SNCAIP, LCOR, CHST6, SLC2A4, MMP10, DNPH1, IGSF9, RCN3, PHF19, HMGB3, ZNF469, TRIM32, SALL4, KRT80, RPE, MAP7D3, SLC16A2, SCAMP5, ARSB, CPEB1, PSAT1, GCAT, GAP43, PKMYT1, EFCAB11, ADAMTSL1, NDUFAF8, NUDT3, ZNF154, KCNMB1, MAFB, PFN2, AURKB, SIX1, GMDS, GPR158, LXN, GASK1A, KBTBD6, CDKN3, SLC5A9, CABYR, CD209, DISC1, MMP2, BRINP3, BFSP2, ANLN, IGFBP2, THY1, P3H4, LRRN2, SFRP4, WDR12, GPR135, FERMT1, ANKRD13B, SERPINA5, NLN, PLCD4, CCK, GABBR2, FRMD5, PAPPA, ALDH1A3, VCAN, CCL18, PTPRN2, P4HB, CHRDL2, ADCY2, CDH3, NUDT18, CXCL14, UTP25, ZWINT, ST6GAL1, FCRLB, DENND2D, SLC4A3, SLC39A11, CORT, TAGLN, KIR2DS4, SLC51A, RGS9BP, PTPRT, TRPV4, KIF19, SYNGR1, TLL2, GAS7, OSBPL3, SRRM3, MS4A15, SLC17A9, CISD1, DIO3, SLC45A3, GPX8, FKBP10, GCNT1, NGEF, FBLN1, CP, FBXO41, AP3S2, WDR81, CNTN3, NDC1, PSD3, SEC24D, SLC26A6, SPATS2L, LURAP1, SFRP2, TSPAN6, IGBP1, LTBP1, EFHC2, ALDH4A1, CDCA2, SLC14A1, LUZP2, PDE1A, SLAMF8, TMEM45A, CSRNP3, PKM, MUC20, RET, ACAD8, CDC45, CORIN, SH3PXD2B, GPSM2, SDK1, CD84, NLGN4Y, KLK12, SLC35D1, SACK1D, COL18A1, COL8A2, CACNB3, COL8A1, DHRS2, LOX, SYNDIG1, TRO, SIX4, DPYSL3, DBN1, TMEM185A, EFR3B, MTMR11, MMP16, TP53BP1, ENTPD1, NCS1, TMEM69, ST6GALNAC1, UBTD2, ABCC5, SELENOM, SFRP1, NPAS2, MCM6, CLMP, ELL3, PIF1, HGF, CTSE, ARHGEF9, CLDN10, KHDRBS2, DLG2, LILRB5, CD160, PRRX2, FGF14, AGT, PUSL1, ACER2, GPI, CEP19, CENPF, SLC38A6, KALRN, SERTM1, DPCD, XPNPEP3, BUB1, SATB2, SYVN1, ALG1, ALDH16A1, BAAT, BIRC5, BDKRB2, GSDME, SLCO1A2, KRT222, STEAP1, SLC7A6OS, CYP24A1, SLC6A8, MYO16, IGFBP4, HSCB, L3MBTL1, LIMK1, CERCAM, DLG4, ZNF286A, TRPM2, DTX2, FAM167A, ZNF671, CDH2, MDK, MTCH2, SNAP29, SCPEP1, PRAF2, DNMT3A, SCRG1, SLC28A3, SPCS3, STT3A, CCNE1, BMERB1, NCDN, TM7SF3, CCNA2, GLDN, DARS2, LGALS7, CDK1, PSRC1, B4GALT2, ANKRD35, TP63, FKBP14, MCTS1, CBR4, HRC, VSTM2L, ENTPD5, F13A1, EPHA3, MELK, E2F7, SULF2, CMTM7, CENPA, IGFL2, DAP3, TPBG, ARHGEF10L, MIF, CLU, LGALS7B, MMP7, RGS22, NEFH, COPB2, AOX1, ITGB8, PAICS, KIF20A, PAFAH1B3, PDIA6, STYXL1, PPM1J, ISLR, ADAMTS5, TUB, DPYS, HMGCS2, SYNJ2, F11, TRPV6, SETD4, NMU, CCND2, KATNAL2, HS3ST3A1, PPP1R14B, GNB5, DST, GALNT15, EDNRB, TPST1, GLI2, FOCAD, URB1, DRD5, AHNAK2, TRAIP, GPR137B, RPGRIP1L, ITGB3, SLC25A12, SNAI2, CCDC117, ITGB5, PCSK6, FNDC4, RNFT2, COL6A2, SLC67A2, SLITRK4, ARMH4, ANKRD23, MYLK, FAT1, CFAP263, ZFYVE26, ENC1, BPIFA1, MIA, TENM3, PTGES3L-AARSD1, EPHB3, CEP41, GALNT6, RBP2, P3H3, SERPINH1, SPATS1, AHCY, ZNF772, ALDH1L2, SLC35F2, SNED1, E2F8, SRPX, F12, EPB41L5, C16orf95, KCNMA1, WASF1, PIMREG, EPN3, GLIS1, EPHB2, GEMIN6, MYCN, HM13, AURKA, GAS2L3
Column: mmc3.xlsx-GSE10667-GPL4133_Agilent-014850_Whole_Human_Genome_Microarray_4x44K_G4112F_Feature_Number_version

Genes (2496): TMPRSS6, VEGFA, LIMCH1, VWF, PTPRH, HACD3, CLIC5, KLF11, SACK1B, LYSMD4, PSMF1, RADIL, TRIAP1, PLTP, KLF10, GAD1, SON, VAT1L, AMPD3, CDK1, CACNA2D2, ATG4D, CTHRC1, SHC4, SLC52A1, CELA2B, PCCA, ARHGEF19, GUCA2A, UBE2G1, STARD7, MYOZ1, NUF2, SYVN1, EGLN2, FKBP14, PDIA3, MMP10, LDAH, CA4, TFF3, DIPK1B, TES, MELK, LYPD1, MAPK3, CTRL, CDKN2B, BMP4, PLPPR4, SEC14L4, SEC11C, HSP90B1, DEPDC1, FIBCD1, JMJD6, NUP37, DOCK6, VSIG10, NDC1, CDO1, SCG2, NMNAT2, CXCL6, PCDH1, TTC3, CCL19, PTHLH, BAP1, ADGRE3, TEK, ESAM, PAX9, CBS, SNIP1, SURF6, CYP4A11, NOPCHAP1, STK32A, ARHGAP25, LGALSL, MRPL44, UBE3D, TRAF6, NXN, STXBP1, TIMELESS, YPEL1, GLG1, SPTAN1, PRRG1, PLPP5, FOXO4, CHCHD10, MDGA1, ZBTB34, VSTM2L, SLC25A12, FA2H, INTS13, ANXA11, STEAP1, BRME1, ENDOV, REEP1, SMOC1, ITGA11, ADCY8, GRIA1, NHERF2, CXCL2, ZNF274, DYNLL1, NXF3, DOK5, RWDD2A, TMEM125, SERPINI2, NR3C2, FDPS, SPIDR, HLX, SMAD7, ART4, FAT2, KRT80, GRK5, MICB, GGTLC1, HAND1, ACTL6A, NKD2, FGD3, NOD1, TUFT1, TIMP3, BOLA2B, EXO1, SUSD4, GBP1, RIMS2, KCNK3, CDC123, KLHDC8A, SERINC5, FAM162A, POGK, HNF1B, TRPV6, RASSF7, CTNNAL1, GCNT3, SEMA3G, SPCS2, ITGAL, CA9, MCM6, PCTP, TIMP1, WLS, CGNL1, PPP2R5A, FANCF, VPS37B, MEOX1, TPST1, SLC67A1, TMED3, IL1A, AP2A2, MAFK, PAICS, SH2D1B, PCSK9, SLAIN1, KIF21B, TFB2M, HSCB, COL6A6, DSC3, FANK1, COL4A3, DCC, JOSD1, CAMK1D, SPON1, JAM3, IZUMO1, SLC16A7, PRKCZ, ZNRF3, SNRK, PRKD2, PAIP2B, ZDHHC13, P3H2, TMEM139, AIFM1, AUNIP, DNAJC22, NXPE4, SPAG4, CPXM2, MEDAG, TUBB3, TIE1, INTS10, TAOK2, ABHD12B, SLITRK2, DCLK1, LRGUK, ZNF234, PRKAB1, GLMP, BMF, AHNAK2, NUP88, SUSD2, UQCRH, NRGN, PKN1, MBD4, PHTF1, IL18RAP, TIMM21, PRMT6, KIF19, ZNF436, KHDRBS2, PRSS2, SAPCD1, GIMAP5, TMEM140, SLC35E1, MED26, RAB9B, DENND3, KIAA0408, CAV2, AFF2, SPIN4, CLMP, KIF17, ARHGEF2, TRIP10, SLC51B, DDAH2, ATP8B4, SAMD5, SLC27A6, HHIP, NEBL, RPL28, FCRL5, SLC46A2, GNB3, BTC, ARRB1, SELENOM, HMCN1, SLC6A18, CBX5, SLC15A3, H1-1, FOXJ2, WFIKKN2, MAP4K2, PRRC1, SLC2A5, MAFF, PIEZO1, SYT15, PFN2, MAN2C1, PCNA, SLC10A4, SEPTIN8, GJB5, LRRC17, MMP3, MOAP1, SERTAD1, KCNB1, ABCB9, MRNIP, SLC44A2, ZNF34, FDCSP, GAB2, RGS22, GALNT2, SKA1, ADGRF4, KIF15, CAMTA1, TSPAN12, ARHGEF10, LMO4, LNX2, TROAP, SP2, MAPK7, GPR4, SIRPB1, TOX2, ZNRF4, PTPRB, MMP7, C1RL, ACAN, KDR, MATN3, IDH1, TRPT1, MCEE, ADRA2A, GOLPH3L, P2RY1, APLN, PDE1A, AP3S1, MZB1, NINJ2, UCKL1, KLHL18, WFDC2, FITM1, AMPD1, ADD1, ORC6, BNC2, APOL4, SPTBN2, ANLN, CITED2, GARRE1, NOVA1, STK36, RASIP1, FES, CD101, SKP2, RGS3, ZNF185, TSLIG3A, TPM3, ADARB2, SEC24D, CLDN1, PEAR1, IGLL1, QRFPR, KLHL15, ESPN, POLG2, B3GALNT1, LIFR, IL17RE, CSNK2A1, BCL6B, THG1L, APOD, CRTAC1, HRC, SSR3, GXYLT2, TADA2B, NUCB2, MYCBP, NCOR2, CD93, RASSF5, TNFRSF21, KHDC4, ASPG, NAT14, SCRG1, EIF4E3, ENG, FLRT2, PLAGL1, SLC25A44, PARP10, MIF, SFRP2, TUBB2B, PER1, ZMYND12, PMCH, RBMS2, LRRN4, STON2, ANKRD10, HLA-DPA1, FAM234B, CLMN, FN3K, MAPRE2, KIR3DL1, RTL3, SDHAF3, THBD, NCR3, RCN2, EMP2, SLC18B1, CRY2, GPIHBP1, CD1A, C1QBP, GLT8D2, AMOTL1, ETNK1, ARHGEF40, BTNL8, NUDT10, ADAMTS14, PIP, DNAAF2, CELA2A, FRY, WASHC3, TTC28, CLEC3B, MEI1, PRKDC, RAB7B, BDNF, BIRC5, SLC6A4, COLGALT2, ZBED2, RDH5, CARD14, PPP1R15A, SUSD6, NUP62CL, LRRC32, VAMP3, IRS2, PCOLCE, C6, POLR2B, MAP7D1, AFF3, STEAP2, CHMP1A, EHF, SPCS1, OLFM1, GEMIN5, FKBP1B, COL16A1, FBLN5, SLC35F2, LILRB5, RNF175, ARHGEF6, FAP, MKX, RNF151, SPATA7, PCDHB14, C5orf58, GGTLC2, REEP2, KIF20A, IFI27, TTLL5, PITPNC1, EPB42, FAAH, FZD3, IL33R, GFOD1, PROM2, PER2, LYPD5, PBK, COL18A1, LRRC8A, CLU, EPHA3, HSF2, MX1, TMEM69, SHCBP1, BBOX1, LRRC4C, SOWAHA, AKIRIN2, SPRYD7, RUSC2, KRT17, UFC1, SEMA6A, PPP2CB, ACACA, ELMO2, GART, CPLX3, GJA5, DUSP16, CACNA1F, LEF1, CYP39A1, CKAP5, VANGL1, GPSM1, KRT5, PECAM1, VEGFC, PLEKHJ1, BTN3A1, ARHGAP31, BRD2, PAPLN, SH3RF1, DNMT3A, CDKN3, CDC37, ABLIM3, NMU, SPAG5, TNIK, IDI1, MOCS1, MROH7, DNAJB11, PNCK, ZMAT3, TOR4A, PRX, CCNO, CDR2L, STARD9, BOC, PRTFDC1, NDUFA1, ME2, FRMD6, THPO, CMKLR1, EFNB2, UBALD1, RIPOR2, DCAF1, SSTR1, PNRC1, STK39, RFLNB, GHR, KCNN4, CENPK, RXRG, BTNL9, PKDCC, CCM2L, ZNF469, EGFL7, SPP1, CRABP2, AMBP, HMBS, TNFRSF18, MOB3C, RPL29, NIM1K, PLA2G2A, MTCH1, LAMA3, PLEKHM2, FAIM, CDR2, CDKAL1, NECAP2, TYMS, CEACAM6, GINS2, ARHGAP22, WNT7A, RAET1E, KLRD1, EIF2S2, HIP1, CAMTA2, AIM2, NOTCH1, TMEM44, HYLS1, ANXA3, MTX2, KRABD5, PIAS3, CCDC3, KIF11, EEPD1, PLK4, TUB, GALNT18, NIBAN1, CCL11, LY6G5B, OR2A7, RAB43, TBX3, CHST14, CTIF, CFAP300, SCO1, TNNT2, CAMK2N1, OBSCN, TMEM177, BBS2, SOCS2, CCND2, GAS7, NKG7, LATS2, PPP2R2D, UQCC2, WNT3A, PRF1, TFB1M, ARAP3, ASPN, HLA-A, RPP40, MFNG, ITGA5, DHX58, GRM8, STXBP4, ITGA2B, TENT5B, MAP3K6, CCL13, RPL22L1, SLFNL1, SOX13, WDR73, ZNF366, PDE3A, CCK, C1orf122, RXRA, KCTD15, MSH3, KLHL14, ADAMTS16, FCRL2, MTHFR, MAD2L1, EDNRB, PTGR1, HS6ST3, MRPL18, ZNF786, BCL7B, PCGF2, SLC39A13, PEAK1, AIG1, STARD13, AGPS, GPRC5A, LARGE2, SASH1, CD27, PRRX2, TRO, GPM6A, HBA2, CPXCR1, RBM15B, TP53INP1, BAHD1, TBC1D25, SYT8, BRINP3, HMGCS2, ERICH5, ATP5IF1, FEM1A, ENC1, TGDS, PPM1J, LONRF3, PNMA1, CASQ1, BACE2, EYA2, ZNHIT3, WIPI1, OAF, WBP2, DLGAP4, USP25, CD247, DQX1, OR1E1, CD38, KLF2, SOSTDC1, COX7C, ABCB6, ALDH3A1, MTSS1, BLK, BPIFB1, CABLES1, TMEM229A, ENTPD7, COMP, GPSM2, YIPF1, PRRT3, RAB11FIP1, TMEM41A, UGT8, SMIM14, COL24A1, ZNF521, LIAS, SNRPD2, LAX1, COL3A1, DGCR2, NECTIN2, NEDD4L, SEC61G, GYPB, LRRC36, ZNF33A, POU6F1, PPIL1, CXCR5, FANCI, E2F3, NLRC5, IGFBP7, NKPD1, QKI, ZNF561, RPL23, TCAP, ANKFN1, FUBP1, MTFR1, SAMD14, NDRG1, CUL3, HIC2, CEP19, FRMD3, LGALS7, AGER, MACROH2A2, HIGD1B, PLLP, MLIP, RALGDS, FGF14, TDO2, BCL2L10, NETO2, S1PR5, IRF1, MAGED4B, SUN2, PHF19, BCL2L13, TSPAN4, LRRK1, SREBF2, SPRY4, GAB1, FBXO41, INPP5A, MXD4, FXR1, CTNND1, TSPAN14, UBA7, VTI1B, ACTN4, PPIB, CSRNP1, FREM1, DEFA4, IGFBPL1, TMEM107, GDF10, HPN, MAGEC1, PTPN5, KBTBD2, IFNG, AJAP1, IP6K3, FAM169A, DLG3, TNFRSF13B, TMC5, RBP2, ALDH18A1, HMMR, FAHD1, CD79A, IGSF9, GREM2, KIAA1328, CCDC85C, SAP30BP, CLEC14A, TJP1, CLCA2, PLAGL2, OGDH, SKI, CCDC68, GTSE1, CYP24A1, TUBB6, WFDC12, CEACAM7, ZNF239, MRPS27, ANOS1, DAB2IP, TRIM55, CLHC1, ATR, ATP2B4, RILP, JDP2, ADRA1A, KLF4, LDB1, EFCAB7, EPHA10, ABCC2, CHST6, CDK2AP1, KLRF1, KIR2DS4, AGR3, CMTM5, RPL26L1, ST6GAL1, PABPC1L, IGFBP4, DCAKD, PSMG1, ABRACL, HTR2A, STC2, PSAT1, SIRPD, CILP, ATP5PB, CYP7B1, PRSS3, HLA-G, PGS1, LEFTY2, GCLC, VPS45, PHF2, RAB13, CNPY2, N4BP1, TP53BP1, GUCY1A2, FKBP11, AFG1L, CRTC3, ARID5A, SEMA3B, CDH2, DAO, TGFBI, DZIP1L, OR4C46, EVPL, SLC39A1, RNF126, NMNAT1, TRIM59, TNNC1, LGALS4, IL4R, TTYH2, STARD8, CPNE2, FFAR1, YBX2, DOCK9, MT1M, BAALC, ZBTB16, SGK1, SOBP, UGT1A6, SLC5A9, EXOSC1, DNAJC10, GAP43, SMPDL3A, SOX17, RSAD2, SERINC2, INPP1, SLCO2A1, RERE, TAP1, SDC1, TPX2, CHRNE, RPS6KA6, BPHL, SFRP1, GJB1, VPS4A, IGF1, PAMR1, RGS9, HPSE2, CTNND2, PDK1, TNIP1, DUSP1, BCL11A, FAM89A, MAGEE2, FDXR, PXDC1, FOSB, SPRING1, RWDD2B, SLC39A8, HDAC7, C4B, ANAPC5, MBP, DDB2, ST6GALNAC5, RASGEF1C, ANKRD27, ZBTB5, TNS2, COCH, PPM1F, BTG2, WWC3, FHOD1, CACNA2D3, TMEM38A, ZNF692, TMEM100, ADH4, CMTR1, BORA, GBP4, KIF2C, PPP2R5B, CHRDL2, BFSP2, JCAD, CASKIN2, SHMT2, PDZD2, GRHL3, UHRF1, MYO7B, FBXO16, FNDC1, COL6A1, TMEM79, FBXW4, MAP7D2, SLC48A1, IL17RD, SLC1A4, MAPK10, SSR4, STXBP6, SPCS3, CDKN2D, HHAT, MAP3K20, BRI3, ESYT3, COL8A2, PIF1, ITIH2, RGCC, PFKP, NMUR1, CPSF4, RHBDL2, ELOA, C9orf43, MRPS31, OASL, SPAG9, COXFA4L3, BMERB1, FLT4, TBX21, AOC2, CCL22, ADGRA3, KRT13, SLC26A6, AHNAK, SCN4B, TFPI, FXYD6, APOH, FAM107A, EPHB4, FZD8, HNRNPA1L2, CD28, CWC25, HBD, RNF8, COL13A1, ALG5, CITED4, HPGD, ABCC5, CT45A1, TAS1R1, RAPGEF4, TOX3, CDK2, CSF3, ADAMTSL3, PKIB, WFS1, ZNF706, COL9A3, HS6ST2, SLC45A3, VAMP2, E2F8, CST7, MFN2, PCSK1, ERRFI1, SMIM20, NUDT5, KCNMA1, PRKCQ, TTC39C, RGS16, PARPBP, GDF5, GREM1, RNF144B, OSGIN2, GPX8, BMP6, COQ3, PPP1R26, DAPP1, VPS35, ABCG4, SIX4, TF, GLT8D1, GGCT, PHLPP1, CEP126, ATXN2L, SERPINB3, ETS1, CPT1A, TEP1, PLXNA2, FKBP3, COL15A1, INHBB, COL22A1, FMO5, CTSK, TOX, SPOCD1, GNB1, RXFP1, MAPT, SH3BP5, PTPN1, ZNF365, FUT2, CHL1, SULF2, SRGAP2, GADD45B, SLX4IP, KDM6B, TRIM2, TCAF2, IL23A, RPS24, ALAS2, OTUD1, ATPSCKMT, PIGA, APLP2, SYNPO2L, ZNF394, CAV3, ABI3BP, FAXDC2, SAMD4B, DOK7, FBP2, XPR1, RPAIN, ASPM, PARD6A, CTDSPL, SHC2, LRIG3, MSL3B, STK33, GPR135, NSUN3, TNS3, CLIP3, SLC41A1, CCL18, TMEM106B, PKIA, EHMT1, KDELR3, DNAH17, CNBP, COMMD3, MKI67, CBLL1, BRPF1, TSPAN13, TAAR2, GIMAP6, TMEM109, CMTM2, IFNE, GDPD5, STMN2, NARS2, ZCCHC3, TICRR, CCNE1, APOL3, FKBP1A, BCR, IFTAP, BRSK1, ALS2CL, PSMB8, MUC4, DHX38, PML, DIRAS1, BAX, MPPE1, BACH2, RARRES2, MAN2A2, ZDHHC14, TRMT44, PHYHIP, SORD, SCARA3, CASZ1, ACKR4, LBHD1, RUNDC3B, MFAP4, NAPA, MAP3K15, RS1, GGA3, CSAG1, ADGRG2, LTBP1, GYG2, RIN3, ADIRF, DACH1, S100B, ST6GALNAC6, TOLLIP, KCNS2, ARRDC2, NCALD, SFXN4, NSUN4, TIMCC, GPER1, MEPCE, UPB1, SACK1F, SLAMF7, TMEM9B, L3MBTL1, BEND7, TPBG, KLF6, LRP8, ASRGL1, IGFBP2, PCGF5, SVBP, CLGN, IER2, TMEM14A, GPT2, PHLDA2, FANCC, E2F7, PALD1, SEPTIN4, TGFB3, RBM20, PTGIR, NUP98, LAMP5, HHLA2, TUBB1, OXCT1, ROR1, REPS2, AMY1C, SLITRK4, CDC42EP2, CAVIN1, PPARGC1B, SPINK1, CCDC125, ENTREP1, LY96, SYT12, SERPINA5, OGN, MAP1LC3C, TNFRSF10C, KIR2DL5A, C1orf198, SPOCK1, GLIS1, MCM4, ITGB8, TIMMDC1, SLC2A11, NPM3, FKRP, ATF3, CALCOCO2, ACTG2, PDPN, NCKAP5, TMEM132C, IARS1, RAPGEF1, SHISA3, NAT2, CENPU, MMS22L, CALML4, ACTN1, ACVR1, TAL1, SEC22B, HIBADH, KCTD16, ICAM1, KNL1, HLA-E, C11orf96, PODNL1, CLIC6, OCLN, FUT1, HIRIP3, ZBTB46, TRPS1, PVR, CHI3L2, PLEKHA4, NEK2, RTKN2, KIRREL2, LAMA2, RABGGTA, TMC8, SAMD15, MANF, MUC16, FADS3, ZNF385D, NCDN, DPP6, GRIN2A, PARP12, UCHL3, DUSP7, SRF, TGM7, NAT1, C11orf24, ADARB1, KIAA0513, B3GALNT2, EXOC7, HABP2, DUSP3, CYP3A7, ECEL1, ITGA7, MACC1, BTBD6, TOE1, KDELR2, PPFIA2, RPL12, EFNA4, KRT6C, GREB1, RNF25, MYOM1, ANKS1A, DNM3, GMPR2, VAT1, BLNK, NME2, ARHGEF5, UBE2T, KNTC1, JSRP1, ERC2, PAPSS2, NIF3L1, IFI35, SLC39A11, CD19, IFT20, RNF34, CTSW, MPPED2, TIMP4, MME, SPRED2, MYB, CRYM, VILL, ASPHD2, PLCE1, CPSF6, GZMB, EXOC3L1, NVL, GRAMD1A, OCIAD2, RALGPS2, PRKCE, AMOTL2, CEMIP2, SLC4A11, CTDSP1, ARHGEF17, P4HA3, DLG2, SERPINF1, PNOC, CHCHD1, CX3CR1, RAD51C, ELMO1, PNMT, LRP12, FAT1, PPFIBP1, ARHGEF3, GPR146, PREX1, NPTX2, TGM2, C14orf93, GALNT15, CCN2, ICAM2, C4BPB, ADH7, MAGT1, SPATA13, PROC, ADRB2, TICAM1, TSHZ2, HES2, TNNI2, MYL6B, LGR5, MIS18A, QPCT, SPATA18, FUT8, SFTPD, TMEM254, ADGRL2, PSME1, ANKRD46, PYCR1, KIAA0753, TXNDC5, HPS6, B3GNT3, GJB2, ESR2, KRT72, SLC38A11, GBA2, RET, CFLAR, HEY1, TDRD10, NEDD9, GAS6, B3GNT8, TSPAN32, UBE2Q1, GNA11, IGFALS, TP53BP2, SERPINB6, COL7A1, HMGCS1, SLC25A28, NR1H2, BHLHE22, IBSP, TMEM68, NPHS2, AKR1B10, AK1, HDAC5, CCRL2, NGEF, EPN3, CTNNBL1, RPL17, PHACTR1, PACSIN3, PFKFB3, ELN, IQCB1, ENPP5, TNN, ASTN1, SIX2, RBCK1, TEAD2, ITGB1BP2, TNS1, CIMAP1C, PHETA1, CHRM2, MPP3, CREB5, CHST1, RPL6, PF4, LSS, CETN2, KCNH8, SLC30A5, GMNN, NRXN2, ZNF486, LCN2, CDK10, MYZAP, RPS18, GLB1L3, PDE6A, SYDE1, RASSF9, PHC2, PSMB9, PDIA4, SCN1A, CCNB2, SEMA3E, TEDC2, KLF7, AGTR2, ATG101, DEPTOR, ARAF, TMEM131, PISD, ZC3H18, RNF182, NRDC, DLG5, AQP6, RGS17, EVA1A, ILK, DPH5, SOX2, PAM, ECM1, SCG5, GNG11, R3HDM1, BNC1, SCPEP1, WDR12, PLEKHM1, SRGAP3, PTPRM, FBXO7, RAD52, LY6E, KRT10, FUNDC1, UBXN10, HSD17B6, ISM1, SGMS1, AOX1, CCBE1, SDR16C5, ID1, DNAAF10, ZKSCAN7, EAF2, ABCA3, KCTD1, STC1, ADSS1, HSPA12A, THBS3, TRIM10, ASNS, ARHGAP6, CHPT1, MAGED1, DST, IFT56, MRPL15, SAXO6, IGDCC4, UXS1, ST7, ARHGEF12, ADAMTS2, ADGRF3, EHD2, CASP1, MMRN2, CC2D2A, TMEM97, PKNOX2, CEP15, CIMAP1D, TK1, AGR2, SERPING1, TLNRD1, IGFBP5, TNFRSF17, SLA2, FOXD1, HS3ST5, LCA5, ESM1, ACVRL1, KL, ST6GALNAC1, SLIT2, IGSF8, OAS2, OSTC, CNIH1, CDH19, DERL2, ERICH1, SH3GL2, CDKN2A, WDHD1, MYH2, LRRC19, TMEM59, CACNA1G, MMP28, WNT10A, ZSCAN4, TRAF5, GPX2, ZNF18, SLC66A2, SSUH2, ABCD2, SLCO4A1, SULF1, BLM, ALG14, LGR4, C1GALT1C1, PLA2G1B, ABHD17A, PXN, MSI2, CCDC110, FAM43B, SLC2A4, IL17RA, C1S, DISP1, STK40, FKBP10, FIRRM, SERPINE2, SPRR1B, CD164, PHRF1, PLK3, GDPD3, AFAP1L1, TSGA10, KCNK17, ZNF273, ARAP2, LMTK1, RAB4A, FAM167A, SMR3A, MBD1, RMI2, RER1, ABCC3, ITPRIP, B4GALT4, PLPP2, HYAL1, CCNB3, SNAI2, TRPV4, GALR2, LEMD1, PTPRR, HEYL, LRRC49, OXNAD1, CLINT1, FAM199X, NOA1, HEBP1, CALCOCO1, GABARAPL1, DNAJA4, DYM, ARC, FMO1, MMP1, TAF1B, TCF7L1, BST2, SLC27A3, C8orf58, FOCAD, CACNA1S, ADGRF1, COL5A2, SERTM1, ACR, VTCN1, FCN3, CAMP, DPY30, TMEM88, INSL5, SLC25A18, FARP1, LMCD1, SNN, CD79B, TCF21, SPSB3, AK4, MSMB, ENOX2, FXR2, PRR7, BIK, CMAS, SMPX, LRRTM1, EBF3, TOP2A, MPZL1, SCAF1, TMSB15A, RIMS4, CASP12, AAGAB, RALA, SIPA1, ABL1, GSN, STAR, NLRP7, RRM1, LRRN3, ACADSB, CFHR3, TNR, F2RL2, HDLBP, CEP41, ERMP1, CEP43, TWIST1, STX3, SCARA5, ARHGEF15, EHD3, HBQ1, UBC, AQP5, C1QTNF5, MGP, FRMD5, SAR1B, TCEANC2, GIT1, ATIC, ZNF853, RNF40, CDCA2, GRAP, NDUFAF8, DNAJC9, COL14A1, CBLC, KIF12, P3H1, FAM81A, CABYR, SULT2B1, SRPRB, TOP1MT, ESCO2, INAVA, STYK1, UCHL1, GATA6, UNC5CL, TTYH1, KIR2DL4, TTI1, GOLM1, UQCR11, CHMP4A, ASB2, VSIR, ST14, UBOX5, CPNE4, KLK12, DMGDH, COL4A6, RHOBTB2, RARRES1, KCNS1, ASIC1, VWDE, MELTF, EFNA1, BOLA3, BBOF1, GRAMD2A, KLHL13, IDE, PCDH12, CDIN1, MXRA5, CETP, OSGIN1, B3GNT2, ARID3B, BUB1, ARL8A, SLC41A2, CACNG4, PKM, ISLR2, TCEA3, TMEM117, ERCC6L, GNAO1, COX4I2, ITPKB, DNPEP, ITPKC, LUZP1, SLC25A25, C1R, RPL39L, HELLS, RNF148, SMOC2, WFDC11, PDE11A, RPRM, PHACTR3, COL25A1, DHTKD1, ZNF263, PCBP3, GPR158, SRPX2, RNF150, UNC13B, GON7, UBE2L6, DNAAF11, HPCAL1, JCHAIN, PBX3, DNAH7, DNAJC14, COX7A1, MTMR14, NAP1L3, PLA2G4F, HOPX, CXCL11, UBAP1, HRCT1, CDC45, PEA15, ACOT11, C8orf34, VWCE, KLC1, SBDS, CENPB, ZNF597, EEF1E1, TMEM141, BAIAP2, MDH1, HNMT, GEMIN6, MYCL, H2AB2, TLE5, KCNN2, RHOD, PPP1R14C, IGSF3, MRPS21, CCDC38, AUH, TRIOBP, KLRK1, PCLAF, SRRM3, CTNNBIP1, GPX3, GYPE, GCC1, DZIP3, NFKBIA, BMAL2, GTPBP6, BFAR, TSPAN1, SNCAIP, CCDC136, IQCN, INO80, CES4A, TSPAN18, GALK1, FAM81B, TNFSF11, FOXF1, POLR2H, DHRS12, ABCA4, MYADM, ID3, SUPT6H, DLC1, CHST15, EFCC1, MEMO1, STK35, SLC3A2, GNLY, DOK6, CD5L, SLC17A3, TSEN2, GIMAP8, SPRY2, PCDH19, OTULINL, WIPF2, SDF2L1, PKIG, KRT15, ITLN2, VGLL3, ARHGEF1, CADPS, CAV1, TP63, ANKRD29, CTTNBP2, MUSTN1, PDGFB, COLEC10, CD160, PCNX2, CBFA2T3, LRP4, RFX1, USP30, SELENBP1, CMTM7, AGA, CCDC42, KRT222, SHE, GPC1, GLDC, CPXM1, DONSON, NOL4L, C1orf174, MINDY4, ATP1A2, CIBAR1, DAP3, PLPPR1, TMEM156, OR2W3, DCX, LDHD, EDN1, IVL, MYO16, TMEM158, ETV5, DMAC2, FEZ1, MLX, UNC13D, COL17A1, NOTCH4, RAD54L2, ALDH1A3, TMCO2, KAT5, PCP4, CYTH2, CERS2, VIPR1, BRINP1, CFB, CCDC85A, ADIPOR2, FKBP7, METAP1, FBXL2, SSH1, KCNS3, CD244, SLC27A2, TRIM6, CCNB1, PHPT1, SHH, HEATR1, CCDC80, CNPY4, CCNYL1, SH2D4A, MRPS33, TGFBR3, GBA3, SYCP2L, NOS2, EDC4, SMO, RAB17, C1orf115, TNFSF10, ELL3, FYN, LDB3, NELL1, OSBPL3, CES1, MIA, IFT25, PLCD4, FBLN2, UPK3B, CDH3, DPYS, FRMD8, F11, MYRF, POLR3H, CDCA7, DEPDC7, FLCN, TSC2, NET1, MYH9, CPAMD8, ELOVL4, RPS19, APOO, CYP1B1, GTF2H3, OAS3, EDA, METTL8, POU2AF1, PHF21B, GSTA5, ITGAE, HPS5, CAVIN2, B2M, PTPRN2, NECAB1, S1PR1, PSD3, DGKI, ASB9, TRIT1, CISH, MVD, FSTL1, B9D1, S100A3, RTN1, USP27X, FGF12, GAPDH, PRPH, HSPA12B, TJP2, LGSN, TMEM178A, GCH1, SPX, NALF2, KIFC3, FLNC, PLEK2, EPOR, FGFR4, GPM6B, NXPH3, TTK, LHFPL3, NPY4R, STEAP3, CENPF, RIMKLA, HTRA1, DOT1L, BRCA2, TMEM256, HIF3A, ETS2, ALPK1, TTC8, AP3B2, TGIF2, RPL10, MIDEAS, RAMP2, FRAS1, MPC2, H6PD, ORC5, LRRC8D, RRAS, PLEKHN1, OR5P2, GLS2, ITIH1, BUB3, F5, DZIP1, FBXO21, GALNT13, CD274, CLEC4G, SYN3, NRN1, CARMIL1, CROT, SLN, MND1, SLC1A1, RAD54L, PPIC, TEAD4, AFDN, PPM1D, TMEM255A, PPP2R2B, FHL2, ARHGEF26, ANKHD1, PCBP2, ZWINT, KIAA1614, ITPA, STRBP, PEF1, POPDC3, ATP2A2, HBEGF, CA2, CAPRIN1, TNC, COPB2, KANK3, VEGFD, KCND3, PGBD4, SNX31, NME1, NDRG4, TTPAL, TMEM130, VSIG2, NEXMIF, SCRN1, CCDC167, PHLDB1, PNMA8A, BMP2K, SKIDA1, CRTAP, CXCL13, SLC2A3, MGAT5B, DAPK2, IL32, DHRS2, RMC1, PARD3, SERPINB4, COL1A2, ADAP2, AGL, HSPB8, SORCS2, ITGA3, CASS4, PLA1A, MAL, CTBS, ZNF215, RRP7A, KCNC4, CALU, CLCN3, EFNB3, ZC3H12C, EHD1, ZNFX1, ANKRD35, SCAMP5, CPNE5, KLF13, DEPDC1B, IER5, SMAGP, SALL4, ALKAL1, CPSF3, FRK, NBEA, ADAM23, THYN1, ZNF385B, WSCD2, ODAM, PAK4, RAD54B, C9orf50, GMEB2, PADI4, SGCG, UQCRQ, DEFA3, SPRR1A, NECAP1, CD180, PRXL2A, SLC19A3, SVEP1, PCYOX1, HMGN3, HSPA4L, LRRN1, TMBIM1, ELMOD2, WDR77, XCL1, EPB41L5, TKTL1, FCRLA, POLQ, DIO2, SP110, ELF4, RAMP3, VCAN, PDCD1LG2, GALNT7, FERMT1, RIPOR1, PRPF40B, DDX55, EFNB1, PIM3, IFI44L, MYCT1, ADORA2A, RHOF, KANK4, MIMS2, CTSE, BMS1, APCDD1, GTPBP2, KLRB1, MTA3, TBL3, MAP4, LIN7A, TRPC3, SCGB2A1, MYO3B, EXD1, ANKRD42, RGMA, PSMA5, NSF, COL10A1, TNFAIP1, GDA, SLX4, CRAMP1, MET, DLGAP5, GARIN1B, ZYX, ATP5F1E, MMP11, MAP1A, LACTB2, TENM4, LDLR, ARHGEF4, CCNA2, PAK3, MB21D2, AKR1C1, BUD13, FZD5, SACK1A, WASF1, FABP12, BUB1B, ATOH8, HRK, AGTR1, BHMT2, GTF3C6, NHS, GPI, OSR2, CATSPERB, FGFBP2, SH3GL3, BMPR2, BSN, COL5A1, PROSER2, DNAL1, RELA, NME5, SOHLH2, STX11, DLX3, CDC25A, CNTN3, AMH, ZNF697, IGFL2, ZNF672, RAPGEF5, CDH13, STT3B, KRT35, MOXD1, SEC14L2, CARD16, PGM1, BOK, DCLRE1C, MMP12, TSPAN9, SESN3, PPFIA3, BEST2, IL15RA, SLC28A3, STIL, RPS6, LAMC3, ADRA1B, FURIN, CHRM3, IRF4, HSF1, MKNK2, TMTC4, CASC3, CYP3A5, PITPNM2, RASL10B, MTRES1, EPN2, CX3CL1, SMDT1, MT1E, TRIM21, APOBEC3A, THBS4, CEP55, TMEM64, DGKA, ASB5, XG, NKD1, SFTA2, ATP4B, SLC4A3, SPAG16, PARD6B, ANGPTL7, SULT1A2, ITM2C, IKZF2, DUSP6, ZFAND2B, ROBO4, PLPP1, SH2D4B, POLR2F, MAGI1, ALPK2, CDK18, RILPL2, L3MBTL4, STARD5, LHPP, NLGN2, DRC9, RHBDF1, FAM171B, MEIG1, RCAN2, RCSD1, PIM2, H4C12, SEL1L3, MAPK8IP2, RGS9BP, GZMH, MTCH2, PDLIM7, CT45A5, EGFR, OGDHL, TUBGCP5, CLEC4M, TRIB2, KATNAL2, RFC4, RASSF1, NGFR, SHROOM2, PRDX4, MICALL2, PKLR, SOX7, BFSP1, CD209, LDLRAD4, ARB2A, GUCA2B, RAB35, BEX1, CCND3, LPIN2, OLFML2A, TNS4, MCM8, LDHB, IL13RA2, WARS1, ZBTB17, PCDHGC3, BLOC1S5, KRTAP11-1, SIX1, MSN, F11R, TRIM37, RAMP1, C1orf210, ENTREP2, GDF15, MINK1, GRAMD4, BCL9, ZC3H10, BATF2, RRM2, EGFLAM, LILRA5, RBM24, BEND6, ECHDC3, BASP1, EPAS1, GPR87, ADCY9, PPID, CEP97, CFI, NBEAL2, LMO2, CKAP2L, RPLP0, CRELD2, LIM2, CTDSP2, SACK1D, NSUN7, SPDEF, HTR3C, PIK3IP1, CEACAM5, RNH1, CHEK2, PRKCH, VAMP5, ZFP36, DLL4, AOC3, DOCK4, TRIM36, RASSF3, RPS27L, DVL1, RAB27B, MEX3A, TESK1, KCNMB4
Column: mmc3.xlsx-GSE4760_A-GPL6480_Agilent-014850_Whole_Human_Genome_Microarray_4x44K_G4112F_Probe_Name_version

Genes (14): RRM2, COL24A1, CDK1, GTSE1, COMP, IGF1, COL5A2, CCNB1, TUB, MOXD1, COL3A1, CTSK, DLGAP5, FRMD5
Column: mmc5.xlsx-Common_Genes_15-Unnamed_1; mmc6.xlsx-Sheet1-Table_S5_Fold_changes_and_statistical_significances_of_14_common_genes_in_lungs_from_IPF_cohorts_IPF_lungs_vs_healthy_control

Paper: PMC11573610
